Paper: PMC5042574
Source: Rummagene, which extracts columns of genes from supplementary tables. Genes are given as human symbols even where the study used another organism, and not in the table's order.

Column: v1.xml-Table_2-Genetic_variant
Genes (13): TPH1, HTR2A, CHRNA5, COMT, HTR1A, MAOB, HTR2C, ADRA1A, TH, DBH, TPH2, ADRA1D, BDNF

Column: v1.xml-Table_2-Gene_symbol
Genes (17): TPH1, TPH2, HTR2A, TH, DBH, ADRA1D, HTR1A, HTR2C, CHRNA5, DRD2, BDNF, COMT, GAD1, SLC6A4, SLC6A3, ADRA1A, MAOB

Column: v1.xml-Table_5-Unnamed_3
Genes (6): HTR1A, ADRA1A, DBH, TPH1, ADRA1D, TH
